Paper: PMC10879275
Source: Rummagene, which extracts columns of genes from supplementary tables. Genes are given as human symbols even where the study used another organism, and not in the table's order.

Column: Table_2.xls-Supplementary_material_2-CCL16
Genes (21): BABAM2, B2M, DDX4, BTLA, PRF1, VSIR, ACSL4, HLA-E, CD83, AIFM1, F2, CHUK, IL4R, CXCL10, GPR146, IDO1, AKT1, CCL5, AMBRA1, CD40, CD2

Column: Table_2.xls-Supplementary_material_2-TPO
Genes (20): F2R, EIF2AK2, HLA-A, LAG3, APOL1, CD19, PLAT, IL6ST, CD274, AKR1C1, CXCL2, AKT2, CD226, CD58, VSIR, IFIT1, GZMA, SELP, AKT1, BDNF

Column: Table_2.xls-Supplementary_material_2-TGFBR2
Genes (21): AKT3, CD8B, CTLA4, HLA-C, IFIT2, LGALS9, BEX3, AKT2, VWF, CD27, STAT1, HLA-B, AHR, AKR1C2, TAP1, CD160, ELK1, CXCL3, ARNT, CD70, CCND1

Column: Table_2.xls-Supplementary_material_2-CXCL2
Genes (18): CD28, HLA-C, CXCL10, CXCL6, FOS, TNFRSF9, BCL2L1, IFIT3, CD244, BID, AKT3, AKR1C3, PDCD1LG2, LGMN, ARSA, ICOSLG, KNG1, IL1R1

Column: Table_2.xls-Supplementary_material_2-CCL14
Genes (19): SLAMF1, IRF7, ARSB, ICOS, CD274, PLAUR, CXCL13, CD40LG, HLA-DQB1, CSF2RB, TAP1, IKBKB, ALOX15, CXCL8, CASP3, CBL, NECTIN3, APAF1, FGB

Column: Table_2.xls-Supplementary_material_2-TGFBR3
Genes (18): CASP8, CBLB, TAP2, ALOX5, AIM2, CD80, CXCL9, PLAT, IKBKG, ISG20, ICAM1, ATF4, TNFSF14, SOCS3, HLA-DQB2, ATM, CTLA4, ICOS

Column: Table_2.xls-Supplementary_material_2-IL11RA
Genes (17): ALOX12, GNLY, SLAMF1, SERPIND1, CASP8AP2, HLA-DQA2, MX1, STAT3, CBLC, MMP7, ATF6, PDCD1LG2, IL1B, HAVCR2, JUN, TNFSF15, BAD

Column: Table_2.xls-Supplementary_material_2-CCL11
Genes (17): OSMR, IL6, CD40LG, TIGIT, TNFRSF18, GZMB, ATP5MC3, ICAM1, ATG10, MBL2, LAG3, HLA-DQA1, MX2, TNFSF18, CCND1, BAX, MAP2K3

Column: Table_2.xls-Supplementary_material_2-IL4I1
Genes (16): RSAD2, MX2, F3, CARS1, MAP2K4, IFNG, ATG12, TNFSF4, IL2RG, CD70, LAIR1, CCND2, HLA-A, TNFRSF25, IRF1, BCL2

Column: Table_2.xls-Supplementary_material_2-IL33
Genes (17): MAP2K6, TIGIT, IFNGR1, BCL2L1, TNFSF8, NFKB1, F5, IL12A, TNFSF10, CBS, TNFRSF4, HLA-DMA, CCND3, ATG16L1, CXCL9, CFLAR, TNFSF9

Column: Table_2.xls-Supplementary_material_2-CXCL12
Genes (15): HLA-DOB, IL12B, SERPINA1, CD44, MAP3K1, ANXA1, NFKBIA, TNFSF9, ATG16L2, TYK2, ICOSLG, TNFRSF8, BID, CISH, DAB2IP

Column: Table_2.xls-Supplementary_material_2-CXCL10
Genes (14): ATG2A, TLR2, KIR3DL1, IL13RA1, MAP3K14, BIRC2, IRF1, CHAC1, TNFRSF9, HLA-DRB1, OLR1, CLCF1, EDA, PLAUR

Column: Table_2.xls-Supplementary_material_2-BMPER
Genes (14): F7, ATG2B, PRF1, TNFSF14, BIRC3, HFE, CNTF, MAP3K7, FADD, PLA2G2D, TLR2, CISD1, PTX3, CD86

Column: Table_2.xls-Supplementary_material_2-BMP8A
Genes (13): ITGA2, PDCD1, RELA, PLAU, IFNGR2, MAPK14, HLA-B, CS, ATG3, STAT1, CAPN1, CNTFR, FASLG

Column: Table_2.xls-Supplementary_material_2-CXCL11
Genes (13): F10, TBX21, HLA-DRB5, FEM1B, ATG4A, LAIR1, CREBBP, IL10RB, CAPN2, DPP4, TNFAIP2, MAPK8, MX1

Column: Table_2.xls-Supplementary_material_2-IL21R
Genes (11): HMOX1, TNFRSF8, FANCD2, CRLF2, MYD88, ATG4B, CASP10, F9, LTA, HLA-DOA, IL6

Column: Table_2.xls-Supplementary_material_2-IL17B
Genes (11): GCLC, ATG4C, CD276, TFPI, LTB, IL1R2, CASP3, HLA-DPB1, NFKB1, CSF2, TNFSF15

Column: Table_2.xls-Supplementary_material_2-TNFRSF9
Genes (11): HLA-DRA, NFKBIA, ATG4D, F8, TNFRSF14, GCLM, TIRAP, CASP6, IL3RA, MADD, CSF2RA

Column: Table_2.xls-Supplementary_material_2-ILF2
Genes (10): CASP7, ATG5, PGLYRP1, IFNAR1, MYD88, GLS2, KLKB1, IDO2, CSF2RB, IL33

Column: Table_2.xls-Supplementary_material_2-CX3CR1
Genes (10): PTGES, PPARA, CD276, CR2, ATG7, GPX4, TNFRSF1A, NGF, CSF3, CASP8

Column: Table_2.xls-Supplementary_material_2-CCR8
Genes (11): NOL3, MASP1, GSS, CASP9, CSF3R, ATG9A, TNFRSF12A, HLA-F, CD40, RELA, MYD88

Column: Table_2.xls-Supplementary_material_2-TNFSF12
Genes (11): C9, NTF3, TAB1, ACVR1B, TNFRSF4, SCARB1, CFLAR, CSH1, HMGCR, ATG9B, HLA-G

Column: Table_2.xls-Supplementary_material_2-CSF3
Genes (11): ATIC, CD14, CSF3R, CHP1, TLR3, TNFSF14, CTF1, A2M, NTF4, HSPB1, HLA-DMB

Column: Table_2.xls-Supplementary_material_2-TNFSF4
Genes (11): BAG1, HHLA2, BLNK, CRYAB, CR1, ITGB3, PIDD1, HLA-DPA1, EP300, CHP2, TLR7

Column: Table_2.xls-Supplementary_material_2-BMP3
Genes (10): RIPK1, CD244, EPO, LPCAT3, F12, BAG3, TRAF6, IFIT3, REG1A, CHUK

Column: Table_2.xls-Supplementary_material_2-CX3CL1
Genes (9): EPOR, RETNLB, BAK1, MT1G, CXCL1, F13A1, SIVA1, CSF2RB, CD274

Column: Table_2.xls-Supplementary_material_2-BMP5
Genes (9): F11, GH1, NCOA4, STAT1, BAX, HAVCR2, A2M, IFIT2, CYCS

Column: Table_2.xls-Supplementary_material_2-CXCR2
Genes (9): TMBIM1, PTGS2, BCL2, GH2, CSF2RA, CD27, DFFA, ISG15, C8A

Column: Table_2.xls-Supplementary_material_2-TNFRSF10D
Genes (9): OAS2, GHR, TNF, DFFB, BCL2L1, BTLA, IL15RA, RPL8, F13B

Column: Table_2.xls-Supplementary_material_2-BMP2
Genes (9): C7, REL, TNFSF10, BECN1, SAT1, IRF9, ENDOD1, GRB2, LGALS9

Column: Table_2.xls-Supplementary_material_2-CXCL14
Genes (9): IFNA1, C8G, TMIGD2, SLC7A11, TNFSF11, ENDOG, OAS3, PDGFC, BID

Column: Table_2.xls-Supplementary_material_2-CCL28
Genes (9): CD44, EXOG, IFNA10, CD28, FDFT1, TNFSF12, BIRC5, HAX1, C8B

Column: Table_2.xls-Supplementary_material_2-CXCL3
Genes (9): IFNA13, CD59, CD48, FADD, TFRC, BAK1, TNFSF13, BIRC6, PPARG

Column: Table_2.xls-Supplementary_material_2-BMP6
Genes (9): SERPINA5, EBI3, TNFSF13B, BNIP1, TP53, IFNA14, BST2, FAS, TNFRSF25

Column: Table_2.xls-Supplementary_material_2-CCL21
Genes (9): CD40LG, BNIP3, FGG, IFNA16, TNFSF14, EMC2, FASLG, INHBE, OAS1

Column: Table_2.xls-Supplementary_material_2-CXCL9
Genes (9): CRLF2, IKBKB, BNIP3L, TNFSF15, ADORA2A, AIFM2, CD55, NOX1, IFNA17

Column: Table_2.xls-Supplementary_material_2-CCL23
Genes (9): ATG101, TNFSF18, PHKG2, IFNA2, PLA2G2A, C6, VTCN1, TNFRSF1B, IKBKG

Column: Table_2.xls-Supplementary_material_2-IL6
Genes (8): IFNA21, IFIT1, TNFSF4, C5AR1, CD14, HSBP1, IL1A, CD160

Column: Table_2.xls-Supplementary_material_2-TNFRSF18
Genes (9): IL1B, IFITM3, IFNA4, CALCOCO2, ACO1, PTPN1, CD44, TNFSF8, C5

Column: Table_2.xls-Supplementary_material_2-IL17RD
Genes (9): TNFSF18, PTPN2, CAMKK2, FTH1, IL1R1, IFNA5, TNFSF9, BDKRB1, IL1RN

Column: Table_2.xls-Supplementary_material_2-IL17D
Genes (8): TRADD, STEAP3, IL1B, TNFRSF18, IFNA6, CANX, C4BPB, IL1RAP

Column: Table_2.xls-Supplementary_material_2-IL27
Genes (8): BTNL2, IFNA7, CSF1, C4BPA, NFS1, IL3, CAPN1, TRAF1

Column: Table_2.xls-Supplementary_material_2-CCL7
Genes (8): CAPN10, VSIR, C4B, IL3RA, ACSL3, TRAF2, IFNA8, IL18R1

Column: Table_2.xls-Supplementary_material_2-IL1R1
Genes (8): TNF, C4A, CAPN2, TRAF3, IFNAR1, IRAK1, CD200R1, ACACA

Column: Table_2.xls-Supplementary_material_2-CXCR4
Genes (8): TNFSF4, PEBP1, TRAF4, BDKRB2, CAPNS1, IFNAR2, PF4, IRAK2

Column: Table_2.xls-Supplementary_material_2-CXCR2P1
Genes (8): CD200, ZEB1, CXCL13, CASP1, CFH, IFNB1, TRAF5, IRAK3

Column: Table_2.xls-Supplementary_material_2-TGFB1I1
Genes (8): LTBR, NRP1, CFB, CASP3, IFNE, SQLE, TRAF6, IRAK4

Column: Table_2.xls-Supplementary_material_2-IFNGR1
Genes (7): FAS, IFNG, CPB2, MAP3K14, TRAP1, CASP4, FADS2

Column: Table_2.xls-Supplementary_material_2-IL9R
Genes (7): IL17RA, CD46, CASP8, NFE2L2, MYD88, IFNGR1, TRIM37

Column: Table_2.xls-Supplementary_material_2-IL1RAPL1
Genes (6): KEAP1, PROS1, IFNGR2, CXCL10, CCL2, NFKB1

Column: Table_2.xls-Supplementary_material_2-IL11
Genes (6): SERPINF2, IL9R, CCR2, NFKBIA, NQO1, IFNK

Column: Table_2.xls-Supplementary_material_2-CSF1
Genes (6): NGF, NOX1, CD46, IFNL1, PROC, STAM2

Column: Table_2.xls-Supplementary_material_2-IL20RA
Genes (6): IFNL2, CDKN1A, ABCC1, NTRK1, FGA, TNFRSF12A

Column: Table_2.xls-Supplementary_material_2-IL25
Genes (6): SERPINE1, IFNL3, SLC1A5, PIK3CA, CDKN1B, STAT2

Column: Table_2.xls-Supplementary_material_2-TNFRSF4
Genes (6): CDKN2A, GOT1, PIK3CB, HMOX1, IFNLR1, PLG

Column: Table_2.xls-Supplementary_material_2-IL18
Genes (6): CFLAR, G6PD, LEPR, C2, IFNW1, PIK3CD

Column: Table_2.xls-Supplementary_material_2-ILF3
Genes (6): CHMP2B, PIK3CG, PGD, IL10, SERPINC1, CBL

Column: Table_2.xls-Supplementary_material_2-CCL20
Genes (6): IREB2, PIK3R1, CD9, CHMP4B, C1S, IL10RA

Column: Table_2.xls-Supplementary_material_2-TNFRSF12A
Genes (6): PIK3R2, IL10RB, CLN3, CXCL3, HMOX1, C3AR1

Column: Table_2.xls-Supplementary_material_2-IL6ST
Genes (6): IL11, TGFB1, PIK3R3, CTSB, ACSF2, C3

Column: Table_2.xls-Supplementary_material_2-CXCL13
Genes (5): CTSD, MAP3K8, IL11RA, C1QB, PIK3R5

Column: Table_2.xls-Supplementary_material_2-IL12B
Genes (5): IL12A, CTSL, ITGA4, CFD, PPP3CA

Column: Table_2.xls-Supplementary_material_2-TNFRSF8
Genes (5): CX3CL1, PPP3CB, C1QA, CD38, IL12B

Column: Table_2.xls-Supplementary_material_2-IL6R
Genes (5): PPP3CC, JUN, C1R, CXCR4, IL12RB1

Column: Table_2.xls-Supplementary_material_2-BMPR2
Genes (5): PPP3R1, DAPK1, IL12RB2, SOCS1, C1QC

Column: Table_2.xls-Supplementary_material_2-IFNE
Genes (5): CFI, DAPK2, IL13, PPP3R2, ACVRL1

Column: Table_2.xls-Supplementary_material_2-IL1RAPL2
Genes (5): PRKACA, IL13RA1, PIM1, SERPING1, DDIT3

Column: Table_2.xls-Supplementary_material_2-IL3RA
Genes (5): DIRAS3, TNFRSF21, IL13RA2, PRKACB, MASP2

Column: Table_2.xls-Supplementary_material_2-BMP4
Genes (5): PIK3R5, THBD, DLC1, PRKACG, IL15

Column: Table_3.xlsx-Common_biological_functions_of-Sepsis
Genes (874): TIMM8B, G0S2, TXNDC17, IL32, MPO, NEDD4, TRIB2, RCHY1, CD58, MSRB2, SYCP2, LRRN3, VPS9D1, SMIM3, ITGA4, DPM1, GALNT14, MARCKSL1, NHS, FCER1G, IFT20, NLRC4, TRIT1, CEACAM6, PPM1K, HNRNPH1, NR1D2, RBM4B, GJB6, CDKN2D, ERH, UBL5, CHUK, MSRB3, KREMEN1, PRSS33, NDST2, GABPB2, B4GALT5, LAT, SLC1A3, GADD45A, KMT2A, KBTBD7, SGMS2, CD6, RPS6KA5, TAX1BP1, PTTG1, SOCS3, ZNF230, JAKMIP1, WDFY3, TMA7, CD177, RPL26L1, SLIRP, NAT1, ZHX2, SLC2A3, HMGB2, B4GALT4, NOP10, GATA3, IL10RB, C1QB, CCRL2, RNF125, NSUN7, SLFN5, PPP1R3D, TMEM170B, ZMAT2, PCED1B, SH2D1B, CSTA, DDX24, HLA-DPB1, CCR3, DBI, CLEC2D, SLC38A1, APOL3, CD81, GK, BCL6, TRAT1, SLC25A40, IL18R1, STK3, FBXL5, CSF1R, IL7R, PAQR7, ABCB4, PRDM5, GADD45B, PRF1, BLOC1S1, CD27, RNF144B, BIN1, ATP6V0E2, SERPINB1, ADAM9, UGCG, KLHL3, ST3GAL5, PTGDR, ATP6V1C1, KRCC1, BST1, RORA, MGAM, CAMP, CD28, PGLYRP1, TRIQK, CXXC5, PCSK7, BACH2, RPL34, SMPDL3A, PLBD1, DDHD2, NCR3, PDGFC, FAM20A, CR1, ICOS, SF3B6, HEG1, SORT1, GYG1, RAB33B, RASGRP1, ABTB3, RASGRF2, GARRE1, AZI2, ARRB1, SLC9D1, UPP1, TXK, VNN1, SLC51A, GBE1, CYSLTR2, LIN7A, CD164, BCL11B, GPR174, RNF175, KCNH7, CARD11, DYNLT1, PFAS, IKZF2, CARD6, ITGA7, NME8, RHOU, HLA-DRA, SEC24A, GLRX2, UHRF1, PPP1R16B, TIPARP, CYP1B1, COQ10A, WSB1, ARHGEF9, CD247, PDZD4, CMTM2, SPTSSA, GNG10, ARL4A, TIFA, CD274, ENTPD7, TOMM5, PRKCH, MMP9, PIK3C2B, STARD9, FGF13, CTSL, CTSO, ZBED11, SDF2, CTSW, FKBP9, ADM, PNPLA8, SERPINB2, NMI, TMTC1, RUNDC3B, SERINC5, KIF1B, GZMB, MAGED1, DDAH2, CDK5RAP2, PDE6H, HPGD, CCNA1, CD3G, HPSE, RSPH9, SLC26A8, PSMA2, POLR2K, NLRC3, MAN1A1, EIF1AY, PADI4, OAT, FOLR3, C8orf88, CD163, ITK, ANXA3, SLA, CAMK4, SSBP3, NIPSNAP3A, FAM110B, ICAM2, AMPD3, SLPI, SYNE2, BCL2A1, SYNC, ANLN, RGL4, ZAP70, DHRS3, UQCRQ, TIAM1, WBP4, JKAMP, TIMP1, PPP4R2, GMFG, NOG, PLAC8, HAT1, APOBEC3B, DPEP2, PHTF1, LBH, NCOR2, SPC25, LDHA, RPS7, WFDC1, IL1R1, FGFBP2, CNIH4, GPR160, TMEM260, CEACAM4, CCR5, GRB10, GBP4, STAT4, SKAP1, SCML4, BAZ1A, PROS1, MROH6, RBX1, ENTPD6, GPR183, INSC, ANKRD36B, S100A9, ZFP36L2, KIF4A, MCEMP1, OXNAD1, MRPL22, RNASE3, ZNF267, ZBTB25, CTSG, TCAIM, CPD, JAK2, CD2, HP, EOMES, HLA-DMB, SH2D2A, RETN, LAIR1, EXOSC4, FLOT1, CARNS1, ALOX5AP, CD5, CEACAM8, CHIT1, P2RY8, TNFAIP6, FYN, COX6C, IFITM1, CKS2, SSRP1, CST7, NAT10, UPB1, TLR4, CA4, ECHDC3, SLCO4C1, SRPK1, CHCHD7, OSCAR, LGR6, MAP4K1, PLSCR1, CD24, GZMA, ZNF783, NSMCE2, BLOC1S2, HMGN3, SUMF2, ZBED2, CD40LG, TAF7, PPBP, IRAK3, NFIL3, NDUFB3, APRT, CDC25B, FBL, MEF2A, CEACAM1, IDI1, PVRIG, TAGAP, C2orf76, CCDC126, PBXIP1, SIT1, XK, MCTP1, EXOC6, ORM1, ZDHHC20, HIF1A, SH3GLB1, CDADC1, AP3S1, COX7C, FGD4, CCL5, RPL22L1, HTATIP2, CD3E, IL10, LYRM1, LRG1, FBXO30, NQO2, TNIK, IFNGR1, TDRD9, KCNE1, TARBP1, PTPN4, LIG4, CDKN3, SEPHS2, TSEN54, DYRK2, ETS1, TCL1A, TMEM167A, KLF12, IL10RA, CSGALNACT2, LAMTOR5, CHMP4C, CD8A, CARD16, BEX1, SLC36A1, GIMAP6, LILRA5, S1PR5, CD1C, BTN3A1, ZDHHC19, GMFB, ST6GALNAC3, AGFG1, ARG1, GOLGA8A, HK3, THEMIS, MTX1, IFI27, AGTRAP, C1GALT1C1, NR2E1, DACH1, PLCG1, TC2N, MS4A1, LCK, MME, LPCAT2, CEBPE, ZNF548, FBLN7, DCTN6, ATP11B, PCOLCE2, PRL, MS4A3, CHCHD1, CACNA2D3, RAB24, LYPLA1, BCAT1, TGFA, CD99, CD96, TCF7, PSMA4, PDSS1, AGAP9, ITM2A, ATP9A, TGFBR3, ACTR10, LAMTOR3, DHRS9, RAB20, DRAM1, RRAGD, IL24, LEF1, RSL24D1, C3AR1, DPY19L3, CAPG, MKNK1, GNLY, PRKCQ, ST6GAL1, AZIN1, ITGB7, FHIT, LDLRAP1, PRKACB, DHRS13, KCNA3, DNAJA1, TCN1, ERLIN1, UTRN, SVIP, LRRC69, TBX21, PIK3AP1, LRRN1, OSBPL3, SIDT1, FCGBP, PET100, MERTK, FMNL3, AMIGO1, RPS17, MAPK14, ETS2, VWCE, MAL, ADAMTS3, IL18RAP, GZMH, ACSL1, SULT1B1, VWA5A, INHBA, LOC728392, SGK1, MYL12B, PCMT1, PLIN3, ARHGEF18, TMED8, NABP1, COX7A2, MTHFD2, KLRF1, NPIPA1, CYSTM1, SIRPG, KLRD1, CCND2, ANKRD55, FCRL3, GGH, KIF15, ABLIM1, ZNF354A, VSIG1, GTF2B, NAIP, ELL2, GK3, CLEC4E, HSD3B7, PPP1R13B, ZNF281, FAR2, EEIG1, ALPL, ZC3H12D, FBXO6, DOCK10, ERI1, PDZD8, F5, CD160, UBE2J1, MGST1, CETN2, SNX3, RRM2, CD3D, PYGL, ARL11, PGM2, PFKFB3, MANSC1, DYSF, SYTL2, STOM, CCR7, TRANK1, KLRG1, TGFBI, NECAB1, CD55, NCALD, SIPA1L2, TBCA, GCNT4, SBK1, IL4R, PTPRCAP, IFIT2, NELL2, THEM4, RCC2, IER3, PI3, NRN1, FTO, SIGLEC9, AHNAK, CLEC4D, NXT2, TSPAN2, ASPH, LY96, LILRA6, OAS2, PTX3, TBC1D8, SGTB, GNG5, ENO2, SRP14, PYHIN1, ACER3, HHEX, LMNB1, WDR54, CCR4, DEFA4, RAB32, CD22, MBOAT2, CIITA, RPL39, LTB4R, TMEM120A, BTN3A2, TP53I3, ALOX5, UBE2F, CD74, CLEC1B, TMEM169, HGF, PZP, KLHL2, BPGM, GZMK, CYYR1, GPR84, TOMM40L, B3GNT2, AHSP, RPL31, MRPL13, HMMR, GAS7, HIGD1A, OLFM4, ANXA1, STARD3NL, MAFG, DPY30, S100A12, EVI2A, PNPLA1, SLC22A4, SLC40A1, TLR8, CEBPD, UQCRB, FCGR1A, PPM1M, MAP2K6, ZNF337, RASA3, CENPW, PIWIL4, PLEKHA1, NDUFAF1, ABHD14B, TXN, MS4A4A, PATL2, ZBTB4, ELANE, EVL, ROPN1L, NUSAP1, FES, FAM117B, CEBPA, S100A8, A2M, FCAR, PDCD10, CA2, EPHX2, KLRB1, PEBP1, GSKIP, BIRC5, SAMSN1, FAM217B, COXFA4, GSTM2, SCPEP1, AIM2, AQP3, LTF, ZDHHC3, NDUFA1, CKLF, RTN1, MCTP2, BIRC3, MAN1C1, GALNT2, AGAP6, DPP4, CLIC1, GMNN, MX1, BTN3A3, CPVL, PFKFB2, SPOCK2, SIGLEC5, CX3CR1, IL1R2, ACSL3, MRPL33, PRKX, CUTC, EMC2, GNS, LCN2, TMEM70, CPEB4, CLEC5A, CASP5, CRIP1, ZWINT, CSGALNACT1, C1D, CCNB1, HSP90AA1, SERPINB10, AKR1B1, AGTPBP1, RPS27L, IFIT1, XRCC4, CRISP3, MND1, TPST2, HSH2D, CKAP4, RAB27A, ITPKC, EPAS1, TOP2A, PSMC6, IL2RB, BCL9L, DLGAP5, MPEG1, PLA2G4A, TPST1, RGS18, HLA-DMA, VBP1, RAB31, P2RY10, ANKRD22, GSTP1, PRUNE2, CCPG1, TTC39C, CA5B, IL11RA, RCAN3, PSTPIP2, MYCBP2, MMADHC, KLRC3, TP53, UNC5A, GSTO1, TPK1, DAAM2, RUNX3, HLA-DQB1, TBC1D4, VAMP7, KDM2B, CD4, BNIP2, RNASE2, CBLB, WIPI1, FKBP5, GPR18, RHOT1, FIG4, SNRPG, SLC37A3, GIMAP4, MSRB1, TMT1B, FAR1, PGS1, CFD, SLC25A45, POMP, ATP8B4, ATIC, ANAPC15, SLC41A1, DPYSL2, MAOA, SLC22A15, S100P, TMEM60, SMAD3, MARS2, SHOX2, INPP4B, GCLM, BMX, HVCN1, TNFSF13B, SUB1, F8, DPH3, TIGD3, ANO10, MYC, MMP8, IMPA1, ARLN, IL21R, PARP15, DNMT1, LSM1, ZNF438, LY9, IFFO2, ATP6V1E1, PFDN5, GTF2I, GNAI3, VSTM1, PAG1, TSPO, NAA38, ALCAM, RPA3, TLR5, KIF21A, KLF5, DDIAS, CDCA5, SLC25A24, HLA-DPA1, SULF2, LGALS2, HSBP1, FLT3LG, ALDH1A1, ELAPOR1, PLP2, ARL4C, CD59, GLRX, SLC28A3, CEP55, VSIG4, PPP3CC, FEM1C, SLAMF6, PASK, MRPL51, TESPA1, DSC2, KIF11, BATF, TVP23B, SAMD3, MFF, TSHZ3, CHMP5, COMMD8, IKZF3, IMP3, PLGRKT, NFATC2, RNF146, ZBTB39, B3GNT5, OLAH, NEIL2, MTF1, ROMO1, BCL11A, PAQR8, ATP8B2, CCR6, ESYT1, METTL9, UBASH3A, TAF13

Column: Table_3.xlsx-Common_biological_functions_of-Common_Differentialgene; Table_3.xlsx-Common_biological_functions_of-MASP-1-related_gene_in_Sepsis; Table_3.xlsx-Common_biological_functions_of-MASP-1-related_gene_in_Trauma
Genes (454): POLR2K, OLFM4, RTN1, LBH, HPGD, DPEP2, SKAP1, PDCD10, CCND2, AHNAK, MMP8, ARLN, CYP1B1, PZP, FKBP9, IMP3, KIF1B, BTN3A2, SIPA1L2, ZNF230, GCNT4, PLSCR1, OAS2, FEM1C, ITGA7, MAP4K1, KCNH7, NLRC4, ATP11B, BAZ1A, DHRS13, CARD11, TNFSF13B, TAX1BP1, FAM20A, PPP1R16B, CLEC4E, CCRL2, FBXO30, SULF2, HVCN1, DYSF, LIG4, ITM2A, CPD, CD247, SULT1B1, CD59, SLCO4C1, CKAP4, BCL2A1, PROS1, TP53I3, SLC37A3, MROH6, TLR5, HP, TRIQK, RHOU, MS4A4A, TMEM260, FBXL5, CD2, KLHL2, HK3, CSGALNACT2, MGAM, PSMA2, LAMTOR3, TRANK1, PIK3AP1, CD3G, ENO2, GNAI3, XRCC4, TARBP1, HSH2D, TCAIM, ETS2, PARP15, CD81, PNPLA1, RAB32, CD58, DNMT1, GAS7, SOCS3, SAMSN1, SEC24A, CD6, MCEMP1, JAKMIP1, SLC36A1, ST6GALNAC3, AZIN1, CYSTM1, IFIT2, COX7C, ANO10, B3GNT5, CXXC5, ZAP70, GRB10, ZFP36L2, BIN1, ZNF337, RORA, SLC25A40, C1D, PLEKHA1, SIDT1, GK3, EEIG1, FGD4, FAR2, TIPARP, P2RY8, NAT10, PDZD8, CDADC1, RCAN3, PSTPIP2, SLC9D1, MAP2K6, PCMT1, TSPAN2, ZNF438, RNF125, LOC728392, SRPK1, ZDHHC20, BIRC3, LRG1, ITK, ATP6V1C1, SIT1, CTSL, PRKCQ, MMADHC, EXOSC4, PFDN5, SGTB, PFKFB3, LRRN1, SLC1A3, CD3D, LIN7A, IFT20, MEF2A, KREMEN1, PHTF1, F5, CRISP3, STOM, KLRC3, LAT, PEBP1, THEM4, CR1, ZBTB4, SERPINB1, NPIPA1, PFKFB2, MKNK1, HLA-DPB1, CEACAM1, RAB20, LGALS2, SLAMF6, CD164, AGFG1, GALNT14, SGK1, CSF1R, BCL6, KBTBD7, CCR3, TNIK, ERH, CHUK, GZMK, CPEB4, NSUN7, RGS18, HLA-DMA, HIGD1A, IL18R1, SEPHS2, NME8, RCC2, ENTPD6, GSTP1, MBOAT2, MSRB3, SIRPG, RNF146, PGS1, AGTPBP1, STK3, WDFY3, EPHX2, BTN3A1, MARCKSL1, SNX3, CAMK4, GPR84, TBX21, CD27, CD5, ARG1, MMP9, IKZF2, AZI2, BCL9L, ESYT1, TPST1, DPY30, DBI, APOL3, PSMC6, BST1, IL1R1, IFNGR1, CX3CR1, RBM4B, OLAH, ATP6V0E2, PRKX, CD55, IL32, DDX24, CHCHD7, MAPK14, SLFN5, CD3E, ANKRD22, ERLIN1, APRT, TSEN54, KCNE1, OSBPL3, FKBP5, GZMH, HLA-DMB, RAB27A, FCGR1A, DHRS9, IL1R2, ACSL1, COX6C, NLRC3, LDLRAP1, VPS9D1, ARHGEF18, RCHY1, SGMS2, DYNLT1, IL4R, CD160, P2RY10, IL11RA, PRDM5, ZNF281, CD22, PLCG1, RPS6KA5, CEBPD, EMC2, SLC22A15, EVL, ANKRD36B, CD163, TIGD3, CCR5, ADAMTS3, SAMD3, SLC22A4, OAT, PTGDR, PDZD4, SCML4, CYSLTR2, LMNB1, EXOC6, TIFA, TP53, ACSL3, RPS27L, PPP1R3D, UPP1, ZDHHC3, SSBP3, OXNAD1, NR2E1, CDC25B, JAK2, ANKRD55, SLC2A3, DHRS3, PNPLA8, GNS, LYRM1, TIAM1, TAF13, WBP4, EPAS1, B3GNT2, ARRB1, NABP1, CD40LG, GK, PLA2G4A, GPR160, UGCG, PRKCH, UQCRQ, IL18RAP, LDHA, ADM, FAM217B, FAR1, MCTP2, DOCK10, NDUFAF1, CARD6, IDI1, PAG1, ADAM9, MPEG1, MTF1, GYG1, S100P, ZNF783, HGF, RSPH9, PDSS1, IL10, AQP3, CLEC5A, FLT3LG, SBK1, ICAM2, PTPRCAP, RAB31, S1PR5, IRAK3, SLC51A, GCLM, WSB1, HAT1, ENTPD7, B4GALT5, CD8A, TMED8, ATP8B2, NR1D2, DACH1, BNIP2, RGL4, PBXIP1, LCK, MAFG, ATP9A, CLEC4D, TLR8, TRIB2, CD177, FAM117B, IKZF3, RUNX3, ST3GAL5, GOLGA8A, BTN3A3, NCALD, SORT1, SH3GLB1, PVRIG, SMIM3, CLEC1B, TMEM70, LY9, TDRD9, CCDC126, VNN1, NAIP, SUB1, HIF1A, MFF, PRUNE2, ALDH1A1, SLC25A24, BMX, ZDHHC19, ARL4C, PTPN4, ASPH, ERI1, TGFA, HMGB2, GMFB, SLIRP, PCSK7, TCN1, SLC38A1, CTSW, GZMA, ABHD14B, RPL31, NCOR2, SLC26A8, ITGB7, MANSC1, PIK3C2B, IL7R, IL2RB, CNIH4, NELL2, GNLY, SIGLEC5, NHS, PRF1, PPP4R2, TRIT1, FCRL3, ANXA3, WIPI1, METTL9, CRIP1, CD4, SUMF2, ALOX5, TBC1D8, GBE1, VAMP7, TLR4, GNG10, GADD45A, GSKIP, ACER3, CUTC, TOMM5, RNF175, PRSS33, BLOC1S1, SSRP1, KLF12, SPOCK2, GNG5, DDAH2, TSHZ3, ACTR10, NDUFB3, KCNA3, DPY19L3
